Paper: PMC12606048
Source: Rummagene, which extracts columns of genes from supplementary tables. Genes are given as human symbols even where the study used another organism, and not in the table's order.

Column: UEG2-13-1787-s001.docx-0-Gene
Genes (20): BCAR1 CLPTM1L ETAA1 GRP HNF1A HNF1B HNF4G KRT8 MYC NR5A2 PDX1 RCCD1 SHH SUGCT TERT TNS3 TP63 URAD WNT2B ZNRF3
